Gene lists read by software from the paper's tables and supplementary files (Rummagene). Names were converted to human gene symbols, whatever the organism studied; row order is not kept.

Genes (10): CDKN1B EGFR FOS FOXO3 ICAM1 INPP5D NFKB1 PTEN SOCS1 SUMO1
Column: diagnostics-13-00133.nxml--Target_Official_Symbol
Caption: number of genes shared by the miRNAs under study. These genes are listed in **Table 3**  Target genes validated in plasma/serum for the significant miRNAsINPP5D(SHIP1)CDKN1BSOCS1FOXO3ICAM-1PTENICAM1FOSNFKB1P27KIP1EGFRSUMO1

Paper: PMC9818442
